Source: Rummagene, which extracts columns of genes from supplementary tables. Genes are given as human symbols even where the study used another organism, and not in the table's order.

Genes (9): F2 F11 F3 F9 F10 F12 F5 F8 ATP5PF
Column: OB-023-D4OB01395F-s001.pdf-11-Unnamed_0; OB-023-D4OB01395F-s001.pdf-19-Unnamed_0; OB-023-D4OB01395F-s001.pdf-20-Unnamed_0

Paper: PMC11583998
